Paper: PMC8261504 (part 54 of 183)
Source: Rummagene, which extracts columns of genes from supplementary tables. Genes are given as human symbols even where the study used another organism, and not in the table's order.

Column: ADVS-8-2101458-s013.xlsx-S_Table_8_3_GSE21032-Unnamed_114
Caption: Supporting Table 8.3  Click here for additional data file
Genes (790): AASDH, ABCD1, ACAA1, ACAA2, ACP1, ACSL3, ACTG2, ACTRT1, ADA2, ADCY9, ADD3, ADH1A, ADRM1, AHNAK, AHSP, AIPL1, AKNAD1, AKR1C3, AKT1, ALDOA, AMFR, AMOT, ANGPTL2, ANKEF1, ANKRD22, ANKRD50, ANKRD55, AP5Z1, APOD, APOM, APP, ARFGAP2, ARHGAP11A, ARHGAP44, ARHGAP6, ARHGEF11, ARL4A, ARMCX1, ARPP21, ARRDC3, ARSG, ASNS, ASPH, ASPM, ATAD1, ATAD2, ATL3, ATP5F1C, ATP5F1D, ATP5PO, ATP6V1G1, ATXN1, ATXN10, AURKA, AURKB, AVIL, AXIN2, BAIAP2, BBS12, BCKDHB, BCL2L1, BCL7B, BHLHE40, BMP5, BMP7, BRSK2, BSG, BTG3, BUB1, BUB1B, C15orf62, C1orf54, CACNA1C, CALU, CANT1, CAPN1, CAPNS1, CASK, CATSPER2, CBL, CBY1, CCDC120, CCDC90B, CCDC9B, CCL18, CCNA2, CCNB1, CCND2, CCNE1, CCNE2, CCNF, CCNG2, CCNI, CCPG1, CD1C, CD300C, CD36, CD38, CD40, CD99, CDC42EP3, CDC45, CDC7, CDH17, CDH3, CDH5, CDIP1, CDK4, CDK6, CDO1, CDS1, CEBPE, CENPM, CERS6, CFAP119, CGGBP1, CHAD, CHI3L1, CHRDL2, CHST6, CKB, CLDN2, CLDN4, CLEC5A, CLK3, CLPTM1, CLU, CMC2, CMSS1, CMTM7, CNDP2, CNFN, COL1A1, COL5A1, COQ5, CORO1C, COX6B2, CREM, CRYL1, CSAD, CSF2RB, CTLA4, CTSG, CTSO, CXCL1, CXCL12, CXCL2, CXXC4, CYB5A, CYCS, CYP19A1, DACT1, DAPP1, DARS1, DBI, DCTN4, DDR2, DENND4B, DEPP1, DHCR7, DHFR, DHX15, DIPK1B, DLGAP2, DMTN, DNAJC1, DNAJC9, DNASE2B, DNM2, DNMT3A, DNTTIP2, DOK4, DPM3, DPP4, DRG2, DSCC1, DSE, DUSP2, DVL3, E2F1, EBF1, ECHS1, ECT2, EEF1B2, EEF1D, EFHC1, EGFR, EID1, EIF1AX, EIF2S1, ELOC, ELOVL2, ELOVL4, ENO3, ENOSF1, EPHA2, EPS8, ERRFI1, ESF1, ETV1, EXOC3, EXOC6, F2R, FAAP20, FABP4, FABP7, FAS, FAXDC2, FBLN2, FBXO9, FGF12, FGF17, FGF7, FGFR1, FGFR3, FGG, FKBP5, FLNA, FLRT2, FOS, FOSL2, FOXA2, FPR1, FSCN1, FUT7, GAB2, GABRA1, GADD45B, GADD45GIP1, GAK, GALK1, GALNT12, GATA1, GBP4, GCK, GDI2, GEMIN6, GFM1, GGCX, GGTA1, GJA9, GLDC, GLRX, GLS, GLUD2, GMDS, GNA13, GNPNAT1, GPD1L, GPM6A, GPR157, GPRC5A, GRAMD1C, GRHL2, GRIK2, GRINA, GRSF1, GSK3B, GSTA4, GTF3C2, GTSE1, GUCD1, GZMA, H2AC20, H2AZ1, H2BC13, H2BC5, H3C12, H4C13, H4C2, H4C3, H4C4, H4C6, HACD3, HADH, HAP1, HAS2, HAT1, HCAR2, HDAC7, HEG1, HEPACAM, HES6, HGF, HIBADH, HIF1A, HIGD1A, HIKESHI, HLA-DQA1, HMG20B, HMGA1, HMGB2, HMMR, HNRNPA2B1, HNRNPC, HOPX, HOXD10, HPRT1, HPSE, HSD17B1, HSP90AB1, HSPA5, HSPA9, HSPD1, HSPE1, ICAM1, ICAM2, ID3, IDH2, IDH3G, IDS, IFIH1, IFIT1, IFITM1, IGF1, IGFBP2, IGFBP3, IGSF3, IL15RA, IL2RG, IL32, IL3RA, IL6, IMPA2, INPPL1, INSIG1, IPO7, IRF1, IRF4, IRF8, IRGQ, IRX1, ISG20, ITGA3, ITGB1, JARID2, JUNB, KATNB1, KCNE4, KCNH2, KCNJ15, KCNJ8, KCNK1, KCNMB1, KIF11, KIF12, KIF1B, KIF23, KIF2C, KIR2DL3, KLK6, KLRG1, KPTN, KRAS, KRT14, KRT4, KRT80, KSR1, LAMA4, LAMB1, LAMP1, LANCL1, LARP4, LCE3C, LEF1, LETMD1, LGALS2, LHX3, LIF, LIM2, LIPA, LIPH, LONP1, LOXL2, LPCAT4, LRP4, LRP5, LRP8, LRRC36, LRRC59, LSM2, LTBP1, MAB21L2, MAD2L1, MANEAL, MAOA, MAP3K1, MAP3K11, MAP3K4, MAPK14, MAPKAPK3, MAPKBP1, MARCKSL1, MARVELD3, MAST4, MATN3, MAU2, MBNL1, MCHR1, MCM2, MCM4, MCM5, MDM4, MED29, MED7, MEF2D, MELK, MEP1B, MGAT4C, MINPP1, MITF, MKKS, MKNK1, MLEC, MLLT11, MLN, MMP12, MMP16, MMP9, MPHOSPH9, MPO, MRPL12, MRPL22, MRPL9, MSMO1, MSN, MSRB2, MT-ND2, MT1A, MTHFD1, MTNR1B, MUC15, MXRA5, MYBL2, MYCN, MYO1E, MZF1, NAMPT, NAPA, NAXE, NBEA, NDE1, NDUFB2, NDUFS7, NEK6, NENF, NEU3, NFKB1, NHERF1, NINL, NLRP11, NLRP6, NMT1, NMU, NPC1, NR1D2, NR1H2, NR1H4, NRG1, NRXN3, NUCKS1, NUFIP1, NUP133, NUP153, NUP85, NUPR1, NXN, OBI1, OPN1MW, OR10G7, OR1C1, OR2T3, OSBPL11, OSBPL1A, OSER1, OSM, OXT, PAGR1, PAIP1, PAK6, PALB2, PAPPA, PARPBP, PARVA, PATZ1, PBXIP1, PCDHGC5, PCMT1, PCNA, PCP4, PCSK6, PCTP, PDCD6IP, PDE1B, PDE1C, PDE2A, PDE4B, PDE4D, PDE6D, PDE8B, PDGFA, PDP2, PDS5A, PECAM1, PEG3, PER2, PEX3, PGPEP1, PHC1, PHF3, PHTF2, PIGQ, PIK3CD, PIK3R1, PIK3R3, PINK1, PKMYT1, PKNOX1, PKP1, PLA2G15, PLA2G2A, PLAUR, PLCB2, PLP2, PLPP3, PLXDC1, PMM1, PNP, PNPLA8, POLD4, POLR1A, POLR1C, POLR3K, POMC, PON2, POU2AF1, PPP2CB, PPP2R2C, PRC1, PREP, PRKACB, PRKCE, PRKCG, PRSS22, PSMB10, PSMB5, PSMB8, PSMC1, PSMC3IP, PSMD11, PSMD3, PSMD4, PSMD6, PTGER3, PTGER4, PTGES3, PTGFRN, PTK2, PTP4A1, PTP4A2, PTP4A3, PTPRE, PYGB, R3HDM1, RAB27A, RAB31, RAB6B, RABGAP1, RAD50, RAP1A, RAP2B, RAPGEF2, RBBP7, RBFOX2, RBM43, RBMS1, RBP4, RDX, RECQL4, REL, RETREG1, RFX7, RGS19, RHOQ, RIN1, RLF, RND2, RNF19B, RNF2, RO60, RPL27A, RPL35, RPLP1, RPS16, RPS19BP1, RPS25, RPS28, RPS6, RPS7, RPS8, RRAS, RRM1, RWDD1, RXYLT1, SAXO6, SCAF11, SCAF8, SCG5, SCMH1, SCTR, SDC3, SDCBP, SDHD, SDS, SELENOP, SEMA3E, SEMA4G, SEMA6D, SEMG2, SENP5, SEPHS1, SERPING1, SERTAD2, SFMBT2, SFRP2, SGO2, SGPL1, SH3BGRL3, SH3GL2, SH3GLB2, SHCBP1, SHOC2, SIAH2, SIRAL1, SIRPA, SIX2, SKP2, SLC16A3, SLC25A43, SLC2A1, SLC2A3, SLC35C1, SLC38A1, SLC38A10, SLC38A4, SLC39A14, SLC39A4, SLC6A2, SLC6A8, SLC7A8, SLIT2, SMAD6, SMC4, SMDT1, SMG9, SMPDL3B, SMUG1, SMURF2, SNAI1, SNAP23, SNRK, SNRNP70, SNRPB2, SNRPD1, SNRPF, SOX1, SP4, SPAG4, SPAG5, SPARCL1, SPART, SPCS1, SPIN1, SPINK2, SPRR1A, SPRY2, SPRYD4, SPSB2, SPTBN1, SRD5A2, SRGAP1, SRSF11, SRSF2, SRSF6, SSBP2, SSR4, SSTR2, SSTR4, ST3GAL4, ST3GAL6, STAC3, STAT1, STIM1, STK17A, STON2, SUCO, SUSD6, SVIL, SYT5, SYTL1, TACC3, TAX1BP3, TCF7, TDP2, TEC, TGIF2, TGM5, THBD, THBS1, THUMPD1, TIA1, TIAM1, TIPARP, TLCD3B, TMEM106C, TMEM268, TMEM38B, TMOD2, TNC, TNKS, TOB1, TOM1L1, TOP2B, TOX3, TPD52L1, TPM1, TPM3, TRAIP, TRIM13, TRIM32, TRIO, TSC2, TSG101, TSTD1, TTC33, TUBA1A, TUBA1B, TUBB2B, TWF1, TXLNA, UBA52, UBE2C, UBE2D2, UBE2D3, UBE2Q1, UBE2QL1, UBN1, UBXN1, UBXN4, UCK2, UHMK1, UHRF2, UROS, USP22, USP9X, UTP6, VCPKMT, VDAC3, VDR, VEGFA, VIM, VPS53, VRK1, VSIR, VWF, WASL, WDR90, WEE1, WFDC5, WIPF1, WNT10A, WNT4, WWP1, XRCC5, ZC3H13, ZC3H7B, ZFAND5, ZNF16, ZNF184, ZNF202, ZNF25, ZNF318, ZNF43, ZNF521, ZNF547, ZNF658, ZNF691, ZNRF1, ZPBP, ZSCAN10

Column: ADVS-8-2101458-s013.xlsx-S_Table_8_3_GSE21032-Unnamed_115
Caption: Supporting Table 8.3  Click here for additional data file
Genes (798): ABAT, ABCA3, ABCC5, ABCC8, ABHD16A, ABHD17A, ABHD17C, ABHD6, ACLY, ACSBG1, ACSS2, ADAMTS2, ADD3, ADORA2B, AFF3, AFP, AGO2, AKT2, ANGPT1, ANKRA2, ANKRD22, ANO10, ANXA3, ANXA4, AP3D1, APBB1IP, APLP2, APOB, APOBEC3C, AREG, ARFGEF1, ARHGAP19, ARHGEF17, ARHGEF2, ARHGEF3, ARID3A, ARL13B, ARMCX3, ASPDH, ASPM, ASS1, ATAD1, ATG101, ATG5, ATP11A, ATP1B1, ATP2B1, ATP6V1C1, ATP6V1E1, ATXN1, ATXN2L, AURKA, B3GALNT1, B3GNT2, B4GALT5, B4GALT6, BAG2, BBLN, BCAP31, BCAT2, BCL2L11, BCL2L2, BCL3, BEX1, BFSP1, BID, BMP7, BMPER, BMPR1A, BOK, BRCA2, BRIP1, BUD23, BZW1, C7orf33, CACTIN, CACYBP, CALM2, CAMK2G, CAPN3, CAT, CBL, CBLB, CBY2, CCDC190, CCDC3, CCDC88A, CCL2, CCL22, CCL5, CCNA2, CCNB2, CCND1, CCNE2, CCNG1, CCNL1, CCR6, CCR8, CD163, CD24, CD37, CD44, CD58, CD7, CD99, CDC123, CDC40, CDC42EP2, CDC42EP3, CDC6, CDCA8, CDK1, CDK10, CDK13, CDK2, CDK2AP2, CDV3, CDYL, CEBPB, CEMIP, CENPA, CENPF, CENPH, CENPI, CENPU, CFAP95, CHAF1A, CHD1L, CHD8, CHI3L1, CHORDC1, CHST11, CHST4, CIDEB, CISD1, CKS2, CLDN11, CLDN12, CLDN2, CLDN22, CLEC4M, CLEC7A, CLN8, CLTRN, CLU, CLVS1, CMBL, COL3A1, COL4A5, COMMD2, COPG1, COX6A2, COX6B2, COX7B, CPS1, CPT1B, CPT2, CRABP1, CRHBP, CST3, CTNNA1, CTSC, CUL9, CXADR, CXCL2, CXCL5, CXCR4, CYP26B1, DCTN3, DDX49, DDX60, DLGAP5, DMAC2, DNAJB6, DNAJC16, DNMBP, DOK3, DPP3, DPP6, DPYD, DPYSL2, DQX1, DRG1, DUSP12, DUSP7, E2F6, EDARADD, EEF1E1, EFNB2, EFTUD2, EGFL6, EGFR, EIF2AK3, EIF2B1, EIF5B, ELL, ELOVL1, ELOVL6, ENOX1, EPB41, EPB41L5, EPDR1, EPHX4, ERCC1, ERLIN1, ERO1A, ERP44, ETS1, ETV1, EXO1, F13A1, F2RL1, FAAP100, FADS3, FAIM, FANCE, FBN1, FBN2, FBXL7, FCER2, FERMT1, FGB, FGF13, FGF16, FGF6, FGFR3, FIRRM, FITM1, FKBP1A, FLT3LG, FMO3, FNBP1L, FNDC3B, FNIP2, FOLR1, FOXL2, FPR2, FRMD4B, FRZB, FTCD, FTSJ1, FUT9, FXR2, FYCO1, G3BP1, GABRA2, GALE, GALK2, GALNT2, GATA2, GCDH, GCNT1, GDF1, GDF5, GFOD1, GFUS, GGA2, GGNBP2, GHRH, GIGYF2, GIPC2, GLG1, GLMP, GLRX, GLUL, GMFB, GNA13, GNAI1, GNG13, GNL3, GNMT, GOLGA4, GOLT1B, GPC6, GPER1, GPNMB, GPR108, GRAMD2A, GRIA1, GRIK3, GRK3, GRN, GSN, GSTA4, GSTZ1, GTF2F2, H1-1, H2BC1, H2BC3, H2BW2, H4C14, H4C4, H4C5, H4C6, H4C9, HADHB, HCAR2, HDAC9, HEBP1, HELLS, HGS, HIF1A, HIPK1, HLA-A, HLA-DMA, HMGB3, HMMR, HMOX1, HNRNPA1, HOXA2, HOXB13, HOXC13, HPSE2, HS3ST4, HSPA4L, HSPA9, HTRA1, ID2, IDH1, IDH3B, IFIT2, IFITM2, IGFBP5, IGFBP7, IKBKE, IL15, IL1R2, IL3, IMMT, IMP4, INPP5D, INTS7, IQGAP2, IRF2, IRF2BP2, IRF4, ITGA2B, ITGA7, ITGAL, ITGB7, ITPKB, JMJD1C, JPH1, JUNB, KANK1, KCNB1, KCNMA1, KCTD11, KEL, KHK, KIF13B, KIF1B, KIF4A, KITLG, KLF15, KLHL9, KLK6, KMT5A, KRT17, KRT35, KRTAP20-1, LAGE3, LAMC1, LARP1, LAS1L, LDAF1, LDLRAD4, LEPROT, LGALS4, LIF, LMNA, LMO2, LOC728392, LRIF1, LRIG1, LRIG3, LRP1, LRRC17, LRRC38, LSM5, LURAP1L, LY96, MAD1L1, MAFK, MAOA, MAP1B, MAP2K4, MAP4K2, MAPK1, MAPK8, MAPK8IP2, MAZ, MBD4, MBD5, MDH1, MDM2, METTL5, MEX3C, MGP, MGST1, MIEN1, MINK1, MKLN1, MKRN3, MLLT1, MMP3, MNAT1, MOGAT2, MORN3, MRPL51, MRPS35, MRPS7, MSI2, MSMO1, MT-ND3, MT2A, MTERF4, MTMR12, MTMR6, MTPN, MTRF1, MUC16, MYC, MYCL, MYH13, MYO9B, N4BP2L2, NAPG, NAV2, NAXD, NBL1, NCAPG, NCAPH, NCBP2, NDUFA6, NDUFS2, NDUFV3, NEB, NEK8, NELFA, NEU1, NFATC2, NFU1, NFYA, NID1, NIPBL, NLGN2, NOCT, NOD2, NOLC1, NONO, NOS1, NPM1, NPW, NPY, NR1D1, NR1H4, NR4A2, NRCAM, NT5C3A, NTM, NUDT7, NUP205, NUP214, NUP37, OPLAH, OR1A2, OR1S1, OR2B6, OR2W3, ORMDL2, OSBPL3, OTUD5, OTX1, OXA1L, OXTR, P4HA2, P4HB, PAFAH2, PAK4, PARD6A, PCLAF, PCYT1A, PDCD2, PDCD6, PDE8A, PDGFC, PDGFRB, PDHB, PDIA4, PDK1, PDLIM7, PDPK1, PDYN, PEG10, PELI1, PEPD, PERP, PFDN2, PGM1, PGRMC1, PIAS2, PIGG, PIK3CB, PIK3R2, PIK3R3, PIM1, PKHD1, PKIA, PLA2G4A, PLAAT4, PLAGL1, PLAT, PLCG2, PLD3, PLK2, PLK3, PLOD2, PLXNA2, PMP22, PNPLA6, POGZ, POLR3D, POLR3G, PPARD, PPBP, PPIF, PPM1D, PPP1R3D, PPP2CA, PPP3CB, PPT1, PRDX2, PRKAA2, PRKCB, PRKCD, PRKCI, PRLR, PROKR1, PROM1, PRR18, PSAT1, PSMA1, PSMA5, PSMB10, PSMB9, PSMC1, PSMC2, PSMC3IP, PSMD13, PSMD4, PSMD5, PSMD6, PSME3, PTBP1, PTGER4, PTGFRN, PTK6, PTOV1, PTP4A3, PTPRG, PVRIG, PXDN, QKI, RAB1A, RAB31, RAB40B, RAD17, RAD23B, RAD54L, RAMP3, RAP1B, RARA, RARG, RARS1, RASL11B, RASL12, RBBP4, RBM19, RBM22, RBM38, RBM42, RBMS2, RBX1, RECQL, RECQL4, RECQL5, REEP1, RET, RFXANK, RGCC, RGS10, RHAG, RHBDL3, RHOH, RIMKLB, RIMS4, RIPK3, RIT2, RNF11, RNF138, RNF41, RNF5, ROCK1, RPL14, RPL18A, RPL26L1, RPL31, RPP30, RPS26, RPS7, RPS9, RRAD, RRAS, RRAS2, RRM1, RRM2B, RRP1B, RSKR, RTCA, RTF1, S100A6, SACM1L, SASH3, SAV1, SAXO6, SCAF8, SCARB2, SCD, SCN7A, SDC1, SDHA, SENP8, SERPINB3, SERPINE1, SF3B2, SGMS1, SHC4, SIGLEC15, SIK1, SLC15A2, SLC16A6, SLC17A5, SLC22A15, SLC24A3, SLC25A39, SLC25A6, SLC2A3, SLC2A4, SLC30A1, SLC35D1, SLC37A1, SLC39A4, SLC49A3, SLC52A2, SLC6A8, SLC7A6, SMAD3, SMDT1, SMIM14, SMNDC1, SMOX, SMTN, SNAP25, SNAPC5, SNED1, SNRPA, SNRPD1, SNRPN, SNTA1, SOD2, SOS2, SOX10, SOX2, SOX4, SPAG5, SPATA24, SPC25, SPDL1, SPRED2, SPTBN2, SRD5A1, SREBF1, SRI, SRSF1, SRSF3, ST3GAL6, STAMBP, STARD13, SULT1C2, SUMF2, SUMO1, SYNE2, TACC1, TACC3, TACSTD2, TAF15, TAF7, TALDO1, TBC1D12, TBC1D13, TBXT, TCF19, TCIM, TERF1, TES, TEX101, TEX15, TF, TGFA, TGFB1I1, TGFB2, THUMPD3, TIAM1, TIMELESS, TIMM23, TIMM50, TJP2, TM4SF1, TM6SF1, TMA16, TMCC1, TMEM161A, TMEM164, TMEM204, TMEM248, TMEM40, TMEM45A, TMSB15A, TMX4, TNFRSF10A, TNFRSF14, TNFRSF1B, TNFRSF25, TNFSF9, TOP2A, TOPBP1, TOX3, TPX2, TRADD, TRAK1, TRAPPC6A, TREM2, TRIM3, TRIM32, TRIM47, TRIP13, TRMT2A, TSGA10, TSHB, TSPAN8, TSTD1, TTLL11, TUBB2A, TUBB6, TUSC3, TXN, TXNDC5, TXNL1, TXNRD3, TYMS, UBA7, UBE2G2, UBE2L6, UBE2N, ULBP1, UNC93B1, USP32, USP49, UST, VAV1, VCAM1, VCAN, VEGFC, VIM, VSTM1, VWC2, WASF2, WFDC2, WNT10B, WT1, WWC3, XBP1, XPO1, YBX1, YDJC, YIPF2, ZC3HAV1L, ZFP69B, ZG16B, ZIK1, ZNF12, ZNF135, ZNF180, ZNF263, ZNF556, ZNF699, ZZZ3

Column: ADVS-8-2101458-s013.xlsx-S_Table_8_3_GSE21032-Unnamed_116
Caption: Supporting Table 8.3  Click here for additional data file
Genes (795): AAAS, AARS1, ABCC3, ABCG5, ABHD5, ABI2, ABLIM1, ACADVL, ACAT1, ACBD4, ACHE, ACSL1, ACTG1, ACTR1A, ACTR1B, ACTR6, ADAM8, ADCY8, ADO, ADRB2, AEN, AFDN, AFF1, AFP, AHCTF1, AKR1C4, ALDH2, ALDH3A2, ALDOB, ALOX12, ALPL, ANGPTL6, ANKRD13A, ANKRD22, ANKS1B, ANP32A, AOC3, AP1S1, AP3B1, AP3S1, APAF1, APBA3, APLF, APLP2, APOD, AQP3, ARCN1, ARHGAP19, ARHGAP5, ARHGDIB, ARHGEF12, ARRDC2, ART1, ASIP, ATF3, ATM, ATN1, ATP10D, ATP5PB, ATP5PO, ATP7A, ATRIP, ATXN1, B2M, BHLHE40, BIRC5, BLZF1, BMP6, BNC2, BNIP3, BRIP1, BTG1, C17orf75, C1QB, C1orf50, C8orf76, C9orf85, CA8, CACNA1F, CADPS, CALCOCO1, CALML4, CAMKK2, CAND1, CAPN3, CASP1, CASP4, CBS, CCDC6, CCDC85A, CCDC85C, CCK, CCNA2, CCND3, CCPG1, CD163, CD1D, CDC23, CDC25A, CDC26, CDC27, CDCA7L, CDH1, CDHR2, CDK1, CDK13, CDK16, CDK6, CDON, CEACAM1, CELF2, CENPN, CENPT, CETN3, CFHR1, CFI, CHIC1, CHML, CHST12, CIT, CKAP5, CKMT1A, CLDN10, CLDN12, CLDN9, CLEC4A, CLTCL1, CLU, CNR1, CNTNAP1, CNTNAP2, COA6, COCH, COL16A1, COMMD10, COX4I2, COX7A1, CP, CPA3, CPB2, CPNE1, CPT1A, CRABP2, CROT, CRYZ, CSGALNACT1, CSNK1E, CSRP1, CSRP2, CTBS, CTNNBIP1, CTSC, CTSS, CUL4A, CUL7, CXCL1, CXCL12, CXCL13, CXCL2, CYB561, CYB5A, CYB5R1, CYFIP2, CYP26B1, CYP2J2, DAB2, DBF4, DCAF6, DCBLD2, DCXR, DDAH1, DDI2, DDIT3, DDIT4, DDIT4L, DDO, DECR1, DENND10, DEPDC1, DGCR2, DLG1, DLG5, DMP1, DMXL1, DNAJA3, DNAJB5, DNM2, DNMT3L, DOCK5, DOP1A, DPH2, DPPA4, DSTN, DUSP10, DUSP6, E2F2, E2F6, EBF2, ECHS1, ECM2, ECPAS, EFNB3, EIF1AX, EIF2S1, EIF3B, EIF4H, ELAC1, ELAVL1, ELP2, EMC1, EMID1, EMP1, ENPP1, EOMES, EPHB2, EPHX2, ERAL1, ERBB4, ERRFI1, ETS1, ETV5, EXOC5, EZH2, F11R, F2RL1, F3, FABP4, FAIM2, FAM222B, FAM234A, FAM53B, FANCI, FAP, FBXL7, FBXO41, FCGR1A, FGD6, FGF10, FGF14, FGF18, FGF19, FGF5, FGFR1, FHL2, FKBP1A, FKBP9, FN1, FNIP2, FOLR1, FOLR2, FOXB2, FOXC1, FRS2, FUCA1, FUT8, FXYD5, GAB2, GABRA3, GABRB1, GAD1, GAPDH, GAREM1, GATA3, GATA6, GBP2, GCH1, GCLM, GDF15, GDNF, GHRHR, GHRL, GINM1, GIPC1, GJC1, GLRX, GNAL, GNG12, GNG2, GNL3, GNMT, GNPDA1, GPC1, GPC4, GPR35, GPRC5A, GPSM2, GRHPR, GRIK4, GSTM4, GTF2B, GTF3C2, GTSE1, GUCY1A1, H2AB1, H2AC21, H2AC6, H2BC12, H4C12, H4C13, HAGH, HARS2, HAT1, HBS1L, HCK, HDAC1, HDAC11, HEATR5B, HECA, HES6, HIBADH, HILPDA, HINT3, HIVEP3, HLA-E, HLX, HMGA1, HMGCR, HMOX1, HOMER1, HOMER3, HPS5, HRG, HS3ST3B1, HSP90AA1, HSPD1, HSPE1, HTR4, HTRA3, ID2, IFIT1, IFNG, IFNGR1, IGFBP4, IGFL1, IGFLR1, IL15RA, IL17F, IL1A, IL1RN, IL3RA, IL4R, IL7, IL7R, IMPA2, INSIG1, INSR, IRAK3, IRF2, IRF3, ITGAX, ITPRIPL2, IVNS1ABP, JAG1, JCHAIN, JMJD4, JPH1, JPH2, KCNK15, KCNMA1, KCNT2, KDELR2, KDM3A, KDM5B, KIAA0825, KIF11, KIFAP3, KIFC1, KIT, KLF10, KLF12, KLF4, KLF6, KLHL23, KLRK1, KMT5A, KREMEN1, KRI1, KRT18, KRT19, KYNU, LAGE3, LAMB1, LAMP1, LAMP2, LAPTM5, LCAT, LDOC1, LEF1, LELP1, LEPROT, LETM1, LGALS1, LGALS9, LGALSL, LGMN, LIF, LILRA1, LIMK2, LITAF, LLPH, LMO7, LPIN1, LPL, LRBA, LUZP1, LY96, MAB21L3, MAGEA4, MALL, MAP3K8, MAPK1, MAPK3, MAPK8IP3, MAPKAP1, MAPRE2, MAPT, MARCKSL1, MARK3, MASP1, MAT2B, MBTPS1, MCM4, MCM8, MDFIC, MDH2, METAP2, METTL2A, MGAT3, MGP, MKI67, MLANA, MLLT6, MLNR, MLX, MMP1, MMP19, MORF4L1, MOXD1, MPP1, MPZ, MROH1, MRPL35, MRPS21, MSH2, MSH6, MSL2, MT1H, MTARC2, MTF2, MTHFR, MTIF2, MTPN, MUC17, MVD, MYC, MYH14, MYL9, NABP1, NCAPG, NCOA6, NDE1, NDUFB5, NEK2, NEMF, NEUROG1, NFIB, NHEJ1, NKTR, NLE1, NLRP4, NMD3, NOTCH3, NOX4, NPDC1, NPM1, NPY1R, NR1D1, NRG1, NRP1, NSG1, NUP107, NUP37, NUP88, NUSAP1, NXT1, OCIAD1, ODF2, ODR4, OGN, OLFML3, OR2F1, OR2L2, OR6V1, OTUB2, P2RX4, P2RY1, PAICS, PAK6, PAQR5, PARP1, PARP9, PARVB, PAWR, PAX8, PAXBP1, PCGF1, PCK1, PCLAF, PDE1A, PDE4D, PDE4DIP, PDE7A, PDIA4, PDS5B, PEX5, PF4, PHF7, PIGX, PIK3CA, PIK3CD, PITRM1, PKDCC, PLA2G4A, PLA2G5, PLAUR, PLEKHA8, PLK4, PMAIP1, PNMT, PODXL, POLR1B, POLR3G, POLR3K, POR, POSTN, PPA1, PPDPF, PPP1R14A, PPP1R3D, PPP2CB, PPP2R5E, PRKAB1, PRKAB2, PRMT1, PRPF4, PRRC1, PRRC2A, PSD4, PSMA2, PSMB10, PSMB6, PSMC3, PSMC4, PSMD11, PSMD5, PSMF1, PSORS1C1, PSPH, PTGFR, PTGIR, PTMS, PTPRE, PTPRO, PUM2, QPCT, QPRT, RAB4B, RABL6, RAC2, RAD54L, RAP1GAP2, RARRES1, RARRES2, RASGEF1A, RASIP1, RAX, RB1, RBFOX1, RBM12, RBM5, RBM8A, RBMX, RBP1, RBX1, RCSD1, RECQL, REEP4, RELN, RER1, REX1BD, RGS2, RGS21, RGS4, RHAG, RHBDL1, RHOB, RHOBTB1, RHOBTB2, RHOBTB3, RIGI, RIT1, RMC1, RNF138, RNF181, RNF19B, ROBO1, RPA2, RPL22, RPL32, RPL35, RPL36, RPS10, RPS16, RPS27, RPS27A, RPS3, RPS6, RPS8, RSAD2, RSRC1, RSRP1, RUMY4, RUSC2, S100A14, S100A6, S100A7, S1PR4, SAFB2, SANBR, SAP30, SAR1B, SC5D, SCARA3, SCARB2, SCG5, SCMH1, SDC1, SDF2L1, SDHB, SELENOP, SEMA4D, SERPINB3, SERPINE1, SERPINH1, SET, SFI1, SFMBT2, SGK1, SGO1, SGO2, SGPL1, SGPP2, SH3BP2, SH3GL3, SKP1, SLC16A6, SLC19A1, SLC25A11, SLC25A19, SLC25A3, SLC31A2, SLC35D1, SLC38A2, SLC39A4, SLC39A7, SLC39A8, SLC7A3, SLIT1, SMC1A, SMC2, SMOC1, SMPDL3B, SMURF1, SNAPC1, SNRNP40, SNRPD2, SNRPG, SNX1, SNX27, SNX6, SNX7, SON, SOX14, SOX18, SOX4, SPAG17, SPARC, SPATS2, SPATS2L, SPDYA, SPECC1, SPINT1, SRPRA, SRR, SRSF3, SRSF4, SSBP2, STAT3, STAT5A, STAU1, SULF1, SUSD4, SYNCRIP, SYNE2, SYT10, SYTL3, TAP1, TBC1D16, TBC1D2, TBL1X, TCF7, TDO2, TERF2IP, TES, TFAP2A, TFEC, TFPI, TGFBR1, TGOLN2, THSD7A, TIFAB, TIGD5, TIPARP, TJP3, TK1, TK2, TLE2, TLK1, TLR10, TMCC2, TMEM184B, TMEM50B, TMEM59, TMF1, TMPO, TNFRSF8, TOB1, TOP2A, TOX, TP53INP1, TP53INP2, TPBG, TPI1, TPMT, TPST1, TPST2, TREM1, TREX1, TRIM23, TRIM38, TSC22D3, TSHR, TTK, TUBA4A, TUBB, TUBB2A, TUBG1, TXNRD3, UBE2C, UBE2K, UBE2M, UBE2V2, UCP2, UFD1, UMOD, USP1, USP25, VASH1, VBP1, VCL, VEGFA, VIL1, VLDLR, VMP1, VPS37B, VPS4A, WDSUB1, WIPF2, WNT9A, XK, XPO7, YWHAH, ZBTB21, ZBTB38, ZCCHC14, ZG16, ZIC2, ZMYM2, ZNF331, ZNF565, ZNF568, ZNF615, ZNF804A, ZNF814, ZWINT

Column: ADVS-8-2101458-s013.xlsx-S_Table_8_3_GSE21032-Unnamed_117
Caption: Supporting Table 8.3  Click here for additional data file
Genes (760): AATF, ABCA1, ABCB1, ABCG1, ABHD10, ABI2, ABRACL, ACAN, ACAP1, ACP5, ACTA1, ACTG1, ACTL6B, ACYP2, ADA, ADCY4, ADNP, AFF4, AFM, AGPAT3, AGRN, AHI1, AHNAK, AKAP1, AKR7A3, ALDH1A1, ALDH2, AMD1, AMN, ANAPC15, ANGPT2, ANKRD42, ANKRD53, ANXA5, ANXA9, AP2S1, APIP, APOE, APOM, APPL2, APTX, AQP3, AQP8, ARC, ARF6, ARFGEF3, ARHGAP29, ARL3, ASNS, ATF2, ATF3, ATP13A3, ATP1B3, ATP2A2, ATP8A2, ATR, ATXN1, AUH, AURKA, B4GALT1, B4GALT5, BBC3, BBS10, BCAM, BCL11B, BEX1, BEX3, BGN, BMF, BPGM, CA12, CACNA1E, CACNA1G, CACNA1S, CALM1, CALR, CAPZA2, CATSPER2, CATSPERB, CAVIN1, CBLC, CCL16, CCND2, CCNE1, CCT4, CD200, CD300LG, CD33, CD48, CD55, CD58, CD70, CD80, CD83, CDC25B, CDC42, CDC6, CDCA7L, CDH8, CDK1, CDK19, CDK4, CDKN2A, CEBPB, CENPF, CENPV, CEP68, CHEK1, CHMP7, CHRNA4, CHRNA5, CITED1, CKS2, CLCN7, CLDN8, CLEC12B, CLEC3B, CLIC1, CLOCK, CMC4, CMPK2, CNR2, COL2A1, COL4A1, COMMD7, COPS8, COX7A2, COX7C, COXFA4L3, CPA2, CPEB2, CRABP2, CRAMP1, CREB3L1, CRISP3, CRYL1, CSGALNACT1, CSPP1, CSTA, CUL1, CXCL10, CXCR1, CYB561, CYFIP2, CYP51A1, DBF4, DDX23, DEGS2, DHX40, DHX9, DLG4, DNA2, DNAJC16, DOK1, DPF3, DSC3, DSG2, DTX4, DYNC1LI2, DYRK2, E2F5, E2F8, ECE1, EDEM1, EEA1, EIF1B, EIF2AK2, EIF4EBP1, EIF5A, ELAPOR1, ELF5, ELK3, ELL, EMC4, ENO2, EPRS1, ESM1, ESR1, ESRRG, EXOSC6, F11R, F12, F2R, F9, FAHD2A, FAM131A, FAM43A, FBLIM1, FBXO2, FBXO25, FBXO41, FBXO9, FCER1A, FCER2, FCHO2, FGD2, FGF16, FGF17, FGF2, FGF22, FKBP11, FKBP2, FKBP3, FKTN, FMO1, FOLR1, FOS, FOXF2, FOXM1, FOXR2, FXYD3, FXYD5, FZD1, G6PC2, GAB1, GABARAP, GABRA4, GALC, GALNT1, GALNT10, GAS2L2, GATA4, GBP1, GCDH, GEM, GEMIN6, GFRA1, GFRA2, GHRHR, GHSR, GINS2, GIT2, GJB5, GJB6, GLIPR2, GM2A, GNA13, GNAI1, GNB1L, GNB4, GNG7, GNS, GOT1, GPD1L, GPD2, GPR39, GPRC5B, GRAMD4, GRB10, GRB2, GRIK5, GRPEL1, GTSE1, H1-0, H2AZ1, H3-3B, H3-5, H4C11, H4C14, H4C8, HAAO, HAVCR2, HDAC3, HDAC9, HEG1, HESX1, HIBADH, HIPK1, HIVEP1, HLA-DOB, HMGB2, HMGB3, HMGN3, HNRNPD, HNRNPH2, HOOK1, HOXA10, HOXA7, HOXB9, HOXD13, HOXD8, HPDL, HPGD, HRAS, HS1BP3, HS3ST3A1, HSD17B11, HSD17B3, HSD17B4, HSP90B1, HSPA1L, HSPA2, HSPB8, HSPE1, HTR5A, HTRA1, HUS1, HYAL1, IDI1, IDO1, IER3, IFI16, IFI27, IFITM1, IFNGR1, IFNGR2, IL13, IL1B, IL1R1, IL1RAP, IL36G, IL5, ILF3, IMMT, INHBC, INPP4B, INPPL1, INSYN1, IQSEC2, IRF5, IRF7, IRS2, ITGA5, ITGB4, ITGB7, ITPA, ITPRID2, JMY, JUN, KCNMA1, KCNN4, KCTD15, KDR, KHSRP, KIAA0319L, KIF11, KIF14, KLF1, KLF10, KLF7, KLF9, KLHDC2, KLHL22, KLRC2, KLRC4, KNSTRN, LAMA5, LCP1, LFNG, LIMA1, LIMK1, LMNA, LNPK, LOXL2, LPCAT4, LRIG1, LTB, LZTR1, MACC1, MACROD2, MAD2L2, MAGEH1, MAGOHB, MAN2B1, MAP3K11, MAP4K1, MAPK1, MAPK9, MARVELD3, MBD4, MBOAT1, MCCC2, MCM4, MCM6, MCM8, ME3, MED28, MGAT5, MICB, MIX23, MKNK2, MLIP, MND1, MPHOSPH6, MPL, MPZ, MRPL16, MSI2, MT-ND1, MT-ND3, MT1A, MTAP, MTOR, MTPAP, MTR, MUC1, MUC19, MUC5AC, MYB, MYBL2, MYBPH, MYC, MYD88, MYL6, MYL9, MYO1G, MYO6, MZT2B, NADSYN1, NAGLU, NANOG, NASP, NBPF10, NCAPG2, NCF1, NCOR1, NDC80, NDE1, NDUFA1, NDUFA5, NDUFV1, NECAB1, NECAB2, NECTIN2, NEDD8, NEK2, NEK4, NFAT5, NHERF2, NIPBL, NIPSNAP1, NLN, NMB, NOCT, NOL11, NOS2, NPC2, NPM1, NPY2R, NR3C1, NRXN2, NT5DC2, NTF4, NUDCD1, NUDT9, NUMA1, NUP133, NUP43, NUP85, NUPR1, NXF1, NXPH2, OAF, OAS1, OAS2, OR2B6, OR6Q1, ORC5, OSGIN2, OSR1, P2RY2, PADI2, PAM16, PAPSS2, PAQR7, PARVA, PBX1, PCCA, PCDH19, PCYT2, PDCD6IP, PDE3B, PDE6H, PDGFB, PDGFRB, PDIA5, PDP1, PENK, PET100, PEX1, PFDN4, PFN1, PGD, PGM3, PHF1, PHF10, PHGDH, PICALM, PICK1, PID1, PIGM, PIK3C2B, PIK3CA, PIK3CB, PINX1, PKHD1, PLA2G10, PLAC8, PLAUR, PLCB3, PLD1, PLSCR1, PLXNC1, POC1B, PODXL, POLD1, POLR2J2, POLR3GL, POMGNT1, PPA2, PPDPF, PPP1CA, PPP2CA, PPP2R3A, PPP3CB, PPP4R3B, PPP6C, PRIM2, PRKAR1A, PRKRA, PRMT3, PRUNE2, PSAP, PSD3, PSIP1, PSMA1, PSMA3, PSMB4, PSMC1, PSMC4, PSMD7, PSME3, PSRC1, PTGER2, PTGER4, PTGIS, PTH1R, PTOV1, PTPRD, PTPRJ, PTPRN, PYGB, RAB2A, RAB5A, RAB7A, RAB9A, RAC1, RAD50, RAF1, RANBP1, RAPH1, RBFOX2, RBM38, RECQL, REEP1, REEP5, REL, RERE, RFC2, RFX4, RFXANK, RGS16, RHBDD3, RHBDF2, RHO, RHOBTB1, RLIG1, RMI1, RND3, RNPEP, ROS1, RPP25L, RPS11, RPS17, RPS27A, RPS6KA1, RPS9, RPUSD2, RRM1, RRM2, RRM2B, RSRC2, RTF2, RUNX1T1, RUSC2, RUVBL1, S100A13, SACK1B, SACK1F, SAMHD1, SAP30BP, SAT1, SATB1, SAXO6, SCPEP1, SDCBP, SDHC, SDHD, SEC22B, SEC23IP, SENP2, SERPINB1, SERPINH1, SETD7, SFRP4, SFXN1, SFXN3, SGK1, SH3RF1, SIN3A, SIRPA, SKIC8, SKIL, SKP1, SKP2, SLAMF8, SLAMF9, SLC16A5, SLC19A1, SLC1A2, SLC1A4, SLC20A1, SLC25A12, SLC2A12, SLC32A1, SLC3A2, SLC41A2, SLC43A1, SLC46A3, SLC48A1, SLC4A4, SLC5A3, SLC66A3, SLIT2, SMAD3, SMAD4, SMARCC1, SMC4, SMO, SMOC2, SMTN, SNAPC2, SNAPC3, SNRPA1, SNRPD3, SNX24, SOS1, SP100, SPARC, SPATS2, SPDEF, SPG7, SPRR2G, SRGAP3, SRSF10, SRSF5, SRSF7, SSR1, SSR4, ST13, ST18, STARD7, STC2, STK17A, STK24, STOM, STX8, SULF2, SYTL1, TAF10, TAF4, TAF4B, TBC1D10C, TCEA1, TCEAL1, TCF25, TCF7L1, TELO2, TERT, TEX2, TGM2, THRB, TIMP3, TJP3, TK1, TKT, TLE3, TLR2, TM4SF1, TMEM107, TMEM163, TMEM220, TMEM51, TMEM74B, TMEM8B, TMEM97, TMPO, TMX1, TNFRSF17, TNFSF11, TNNT1, TNS3, TOX4, TP53, TP53INP2, TP73, TPD52, TPI1, TPM1, TPRKB, TRADD, TRAM2, TRD, TRH, TRIB3, TRIM2, TSPAN33, TTC1, TUBB2B, TWIST1, TXNIP, TXNRD2, TYROBP, UBB, UBE2D2, UBL4A, UNG, UPK3B, UPP1, USB1, USP15, UTP25, VASH1, VASN, VCAM1, VCL, VCX2, VOPP1, VRK1, WDR74, WNK4, XBP1, XIRP1, YPEL5, YWHAB, ZBTB16, ZBTB43, ZC3HAV1, ZFAND6, ZFP36, ZFP36L1, ZFYVE27, ZMAT2, ZNF148, ZNF260, ZNF493, ZNF506, ZNF787, ZNF83, ZWINT

Column: ADVS-8-2101458-s013.xlsx-S_Table_8_3_GSE21032-Unnamed_118
Caption: Supporting Table 8.3  Click here for additional data file
Genes (761): ABCA7, ABCB6, ABCG1, ABHD3, ABLIM1, ACAA2, ACSS1, ACTN1, ACTN4, ACTR1B, ADAM18, ADAMTS12, ADARB1, ADCY3, ADGRG1, ADPGK, ADRA2A, AGPAT4, AGR2, AHI1, AKAP1, AKAP6, AKR1B1, ALAS2, ALDH3A2, ANGPTL4, ANLN, ANO3, ANP32A, ANXA9, APOB, APOE, APOO, ARFRP1, ARHGAP28, ARHGAP44, ARHGAP5, ARHGDIA, ARHGEF10, ARID3B, ARID5B, ARL4A, ASB13, ASNS, ASPN, ATP1A3, ATP2C1, ATP5F1A, ATP5F1B, ATRNL1, AURKA, AURKB, B2M, B3GNT5, BBOX1, BCO2, BDNF, BECN1, BGN, BHLHE40, BID, BIRC5, BLVRB, BRCA2, BRD8, BRINP3, BSPRY, BTK, C6, CABP1, CALM2, CALML5, CAMK2N1, CAMK4, CAND2, CAPN8, CBX7, CC2D1B, CCDC163, CCL2, CCN2, CCNA2, CCNF, CCNH, CCT2, CCT3, CD163L1, CD68, CDC20, CDC20B, CDC23, CDC42, CDC45, CDK1, CDK2, CDK4, CDK6, CDY1B, CEACAM1, CEBPD, CEBPG, CELF2, CELSR1, CENPE, CEP55, CFB, CFL2, CFTR, CGRRF1, CHAF1A, CHD5, CHST3, CHURC1, CIB1, CISH, CITED2, CKAP2, CLDN6, CLEC6A, CLN5, CLPTM1, CLU, CMC1, CNN1, COL2A1, COL4A4, COL9A3, COLEC10, COP1, COPS4, COX4I2, COX6B2, COX6C, COX7B2, CREBL2, CROT, CRYAA, CSNK2A2, CSPG4, CSTF1, CTBS, CTNNA3, CX3CL1, CXCL10, CXCL2, CXCR4, CYP2C9, CYP2F1, CYP8B1, DACT1, DAPK3, DCTPP1, DDI2, DDX23, DDX56, DERL3, DHFR, DHRS2, DHX38, DICER1, DLGAP5, DLL1, DNLZ, DNTT, DOCK7, DOCK8, DPAGT1, DPCD, DPF3, DPY30, DSG2, DTNBP1, DVL1, DVL3, E2F6, EBP, ECH1, EFHD1, EGFL6, EHD2, ELAPOR2, EMC1, ENO1, ENPP4, EPAS1, EPHA4, ERF, ERP44, ESPL1, ETS1, EXOC7, EXOSC2, EXOSC4, EXOSC8, EXOSC9, EZH2, FAM3C, FAT1, FBXL5, FBXW7, FCGR2B, FCN1, FDFT1, FEM1A, FFAR1, FGF11, FGF17, FGF3, FGFR1, FGFR4, FHL2, FHOD3, FNDC3A, FOSL1, FOXA2, FOXJ3, FURIN, FUT8, G3BP2, GABRA5, GALNT2, GART, GATA6, GCLC, GFPT1, GFRA2, GINS1, GIP, GIPR, GJB6, GLA, GLIPR1, GMEB1, GNAL, GNAQ, GNRHR, GPATCH8, GPNMB, GPR45, GPRC5A, GPX3, GPX7, GRAP2, GRB10, GRHPR, GRIN1, GRINA, GSDMB, GSN, GSTM3, GTF2F1, GTF3C3, GTPBP10, GUCY1B1, GUSB, GZMK, H2AC20, H2AZ2, H2BC12, H2BC21, H3C15, H4C3, HAUS3, HCCS, HDAC6, HDAC8, HEATR1, HERC6, HESX1, HLA-C, HLA-DPA1, HMGN2, HNMT, HOXA1, HOXA6, HP1BP3, HPRT1, HS3ST2, HSPA13, HSPA1B, HSPA2, HSPA6, HTR6, HTRA3, HYAL1, HYOU1, ICA1, ID1, ID4, IDH3B, IER3, IER5, IFFO1, IFI30, IFI35, IGF1R, IGF2R, IGFBP5, IKBKG, IL12A, IL13RA1, IL15, IL5RA, ILF2, ILF3, INCENP, INHBB, INHBC, INMT, INS, IRF7, IRS2, ISG20, ITGB1BP1, ITGB5, ITGB7, ITPRIPL2, JAK2, JMJD1C, JPT1, JUN, KAT6A, KCNE5, KCNQ3, KCNU1, KCTD12, KCTD20, KEAP1, KL, KLHL23, KLHL24, KLRC3, KMO, KNTC1, KPNA2, KRT10, KRT222, KRT27, KRT8, KYAT3, LARGE1, LARS2, LCP1, LDLR, LDLRAD4, LGALS3BP, LIMK2, LMTK2, LOC728392, LOXL1, LRIG2, LRRC32, LTBP3, LUC7L, LXN, LY75, LY86, MAD2L1, MAGI1, MAOA, MAP4K1, MAPK8, MARVELD2, MATN2, MBLAC2, MCF2, MCM3, MCM7, MCTS1, MDH1, MDM2, MECP2, MED26, MELTF, METTL6, MFF, MICAL1, MICU1, MIOS, MKRN3, MLXIP, MMP2, MN1, MND1, MNS1, MOB3A, MORF4L2, MOSPD1, MOV10, MPZL1, MRGPRF, MRPL21, MRPS18A, MS4A6A, MSANTD2, MSLN, MSRB3, MT1X, MTHFD1, MUC1, MUC2, MVP, MYB, MYBL1, MYBL2, MYL12A, MYO10, MYT1, NBAS, NCAPG, NDE1, NDUFAF1, NDUFB6, NDUFS3, NEDD4L, NEFL, NEIL3, NFATC2, NFIB, NFIL3, NIBAN3, NIPAL3, NKAIN1, NMB, NMBR, NME1, NNAT, NOG, NOP16, NOTCH1, NOTCH2, NPM1, NPM3, NPTN, NPY5R, NR4A2, NRCAM, NSG1, NSMCE2, NSUN5, NT5M, NTM, NUBPL, NUCB1, NUMBL, NUP153, NUP210, NUP214, NUP35, NUP88, OPRL1, OR1J4, OR9I1, ORC1, ORC5, ORMDL3, OSBPL6, OSTF1, OTUD4, P2RY6, PAG1, PAPOLB, PAPSS1, PBX2, PCCB, PCDHGB2, PCLAF, PCMT1, PCSK6, PCYT1A, PDCD1, PDCD2, PDCD4, PDCD6IP, PDLIM3, PDP1, PF4, PGM1, PHF11, PHLDA1, PHTF1, PIAS1, PIGV, PIK3CA, PIK3R1, PITRM1, PLAUR, PLBD1, PLCB1, PLCH1, PLD1, PLD2, PLEK, PLOD1, PLPBP, PLPP3, PLXND1, PMAIP1, PMM2, PMP22, PNKD, PNMA1, POPDC3, PPARD, PPBP, PPIF, PPM1H, PPP1R15A, PPP1R3C, PPP2R1A, PPP2R5D, PPP4R3A, PRKAR2A, PROM1, PRRG2, PSAT1, PSMA2, PSMA3, PSMA4, PSMB4, PSMC2, PSMC5, PSMD6, PSMD8, PTEN, PTGS1, PTMA, PTPRC, PTPRO, PYGB, QKI, RAC1, RALY, RAMP1, RASAL1, RASGRF1, RASSF5, RBFOX2, RBP1, RCN2, REC8, RETN, RFC4, RHOB, RHOH, RHOT2, RHPN2, RMC1, RNASE6, RND3, RNF128, RNPEP, RPL15, RPL21, RPL23, RPL30, RPL35, RPL7A, RPS10, RPS12, RPS27, RPS28, RPS6KA2, RSPO3, RTKN, RUSC1, S100A10, SACK1B, SALL2, SAP18, SARDH, SAT1, SCAND1, SCN3B, SCNN1B, SCP2, SDHC, SDHD, SEC13, SEC61G, SEC62, SEH1L, SELPLG, SEMA3C, SERBP1, SERGEF, SERPINA1, SERPINB4, SERPINC1, SERPINI1, SERTAD4, SH3GL3, SH3KBP1, SKA2, SLAIN1, SLC1A4, SLC20A1, SLC22A11, SLC25A20, SLC25A22, SLC25A30, SLC25A5, SLC27A1, SLC2A1, SLC31A2, SLC39A4, SLC39A7, SLC66A2, SLC6A6, SLK, SMAD3, SMARCA1, SMARCB1, SMC2, SMC4, SMC5, SMC6, SNAPC3, SNCA, SNRPA1, SNRPD3, SNRPE, SOCS2, SOCS7, SOD2, SORCS2, SOWAHB, SOX4, SPACA9, SPHK1, SPINT2, SPOCD1, SPOPL, SPR, SPRY2, SRPRA, SRPRB, SRSF2, SRSF6, SSBP2, SSH3, STAG2, STAT4, STK17A, STUM, STX1A, SUGP1, SULF2, SULT1A1, SUMO2, SUSD5, SVIP, SYS1, TAC3, TACSTD2, TAF2, TAF4B, TAGLN, TAPT1, TBC1D15, TBC1D31, TBKBP1, TCEA2, TCF20, TCF4, TEFM, TFE3, THBD, THBS1, TIAM1, TIMM8A, TIPIN, TK1, TLR9, TMED10, TMEM116, TMEM140, TMEM150C, TMEM184B, TMEM200A, TMEM248, TMEM45A, TMEM97, TMLHE, TMOD3, TNFAIP3, TNFRSF10A, TNFRSF10D, TNFRSF19, TNFRSF1B, TNFRSF21, TNFRSF25, TNIK, TP53I3, TP73, TPD52L1, TRAF2, TRAF3IP2, TRAPPC1, TRAPPC2L, TRHR, TRIAP1, TRIM23, TRIM37, TRIOBP, TRIP13, TRPC1, TRPM6, TSPYL4, TUBA4A, TUBB4B, TUBG1, TUFT1, TXNIP, UBE2E1, UBXN8, UGCG, UGP2, USP34, USP9X, VAPB, VARS1, VDAC1, VDR, VIP, VIRMA, VPS13A, VPS37A, VTI1B, VWA5A, VWA8, WARS1, WDR74, WFS1, WNT10A, WT1, XRN2, XYLT1, YAF2, YBX3, ZBTB14, ZBTB18, ZC3HAV1L, ZFHX2, ZFP36, ZFP36L2, ZHX2, ZMYM2, ZNF154, ZNF182, ZNF22, ZNF260, ZNF280D, ZNF311, ZNF516, ZNF518B, ZNF581, ZNF605, ZNF619, ZNF84, ZNRF2
